Gene lists read by software from the paper's tables and supplementary files (Rummagene). Names were converted to human gene symbols, whatever the organism studied; row order is not kept.

Genes (5): DYNLL1 HP MST1R ROS1 ZBTB20
Column: supp_plv122_plv122supp.txt--Population
Caption: Additional Information

Paper: PMC4671326
